Source: Rummagene, which extracts columns of genes from supplementary tables. Genes are given as human symbols even where the study used another organism, and not in the table's order.

Genes (11): BCL2L11 BCL6 CAMK4 GAPDH IL2 IL6 PPARG PRKAG2 SESN1 SESN3 SOD2
Column: 12979_2024_474_MOESM1_ESM.docx-2-Gene

Genes (306): AADAT ABHD4 ACAA1 ACACB ACBD6 ACSL4 ADD1 ADH5 ADPRHL1 ADSS1 AGTRAP AHSA1 AKR1C3 AKR7A2 AKR7A3 ALAD ALDH1A1 ALDH1A3 ALDH1L1 ALDH4A1 ALDOA ANKHD1 ANXA2 ANXA9 APBB1 APEH APIP APPL2 ARIH2 ARL2BP ASL ATG10 ATIC ATP6V0B BCL2 BDH2 BOD1 BORA BORCS7 CAMK2N2 CAMKK1 CAMKK2 CAPN2 CASK CASP8 CAT CCDC117 CCDC125 CCDC6 CCDC88C CCNA2 CCR1 CCT4 CCT7 CD207 CEP250 CEP41 CERT1 CFAP36 CIAO1 CIMIP4 CLEC10A COL23A1 CPNE5 CPNE6 CPT1A CRYZ CSRP1 CSTF2T CTBP1 CTF1 CTNNAL1 DAB1 DAB2 DCAF8 DDIT4 DDX19B DDX42 DFFA DGCR8 DHFR DHX32 DLG3 DNAJB8 DOHH DOK1 DPH2 DRC12 DRC3 ECHDC1 ECHS1 EFCAB13 EIF2B5 ELP5 ENTR1 EPB41 ERMN EXOC3 FAM131B FAM131C FAM151A FAP FGD2 FKBP6 FMO5 FRMD8 FSIP1 FTH1 G6PD GAK GALNT3 GAPDH GCA GGA1 GLRX3 GLUL GORASP2 GPHN GPM6B GPR85 GPS1 GSTP1 GTF2H2 GTSE1 HABP2 HACL1 HAUS1 HEBP1 HEXIM1 HGS HINT1 HLCS HMBS HSF1 HSPA1L HSPA2 IFFO1 IFIT2 IGIP ILRUN ING4 IRF2BP1 IRF2BP2 ITPKB KAZN KCNAB1 KDM1A KIAA1191 KIZ KLC3 KLC4 KMT5B KRT8 LAX1 LBHD1 LIMCH1 LMCD1 LONP1 LRRC46 LZIC MAGEA6 MAGEA9 MAGEB10 MAGEC2 MAPK1 MAPK1IP1L MAPK8 MATN4 MBP MCCC1 MED22 MED8 MLIP MLX MSRB2 MTERF3 MYLK NACC1 NAMPT NCAPH NCK1 NCOA3 NFIX NFKB1 NFKBIB NME4 NME8 NOPCHAP1 NRBP1 NUDT7 NUP35 NUP42 NUP58 OGA OTUD5 PABIR1 PALM2AKAP2 PANK1 PARP8 PC PCCA PDC PDCD6IP PDCL PDE1B PDE9A PDXDC1 PHGDH PI4KB PKLR PLEKHG5 POGZ POLR1H POLR3E PPA1 PPM1H PPP1R15A PRKAR2B PRMT3 PRRC1 PRRC2B PSMC3 PSMC4 PSTPIP1 PTK2 PUF60 RAB9B RAD52 RASA2 RBM42 RFX2 RGS18 RLBP1 RTN1 RUVBL1 SATB1 SAXO4 SEC13 SF3B4 SH3D19 SHCBP1 SLC12A4 SNAP25 SNX9 SORBS1 SP100 SPACA7 SPATA32 SPATC1 SPRTN SRA1 SRM SRR SRRT SSBP1 SSBP3 SSBP4 STK39 SUCLG2 SUGT1 SYNGR1 TACC3 TBC1D9B TGM1 THOC3 TLE3 TMEM263 TMOD1 TMOD2 TOB2 TOM1L2 TOMM40 TPD52L2 TPH1 TPRA1 TRAP1 TRIM28 TSKS TSPAN7 TTC1 TTC39A TTC39B UBA1 UBALD1 UBE2D3 UBE2D4 UBE2N UBE2O UBE2Q1 UBQLN1 UBQLN2 UBXN2A UCHL3 USP4 UTP6 VPS26B WDR62 WIPF1 YKT6 ZBTB16 ZBTB38 ZNF207 ZNF274 ZNF696 ZNF783 ZYX
Column: 12979_2024_474_MOESM3_ESM.xlsx-Sheet1-Potential_positive_protein_for_quercetin_in_samples

Genes (174): AADAT ABHD4 ACAA1 ACBD6 ACSL4 ADD1 AGTRAP AKR1C3 AKR7A3 ALAD ALDH1A3 ALDH1L1 ALDH4A1 ALDOA ANKHD1 ANXA2 ANXA9 APIP ARL2BP ASL ATIC BCL2 BDH2 BOD1 BORCS7 CAMK2N2 CAMKK1 CASK CASP8 CAT CCDC117 CCDC125 CCDC6 CCDC88C CCR1 CCT4 CCT7 CD207 CFAP36 CIMIP4 CLEC10A CPT1A CRYZ CSRP1 CSTF2T CTBP1 CTF1 CTNNAL1 DAB1 DAB2 DDX19B DDX42 DFFA DLG3 DOHH DPH2 DRC12 ECHDC1 ECHS1 EFCAB13 ENTR1 FAM151A FAP FGD2 FMO5 FRMD8 FSIP1 FTH1 G6PD GCA GGA1 GLUL GORASP2 GPHN GPM6B GPS1 HAUS1 HEBP1 HEXIM1 HGS HINT1 HSF1 ILRUN ING4 IRF2BP1 IRF2BP2 KAZN KDM1A KIAA1191 KIZ KLC3 KLC4 KRT8 LAX1 LIMCH1 LONP1 MAPK1 MAPK8 MBP MED22 MED8 MLX MSRB2 MYLK NACC1 NCK1 NCOA3 NFIX NME4 NOPCHAP1 NUDT7 NUP35 NUP42 NUP58 OGA OTUD5 PALM2AKAP2 PDCD6IP PDE1B PHGDH PKLR POGZ PPA1 PPM1H PRKAR2B PRMT3 PRRC1 PTK2 PUF60 RAB9B RFX2 RLBP1 RUVBL1 SATB1 SAXO4 SH3D19 SORBS1 SP100 SPATA32 SPATC1 SRA1 SRM SRR SRRT SSBP3 SSBP4 SUGT1 SYNGR1 THOC3 TLE3 TMOD1 TMOD2 TOM1L2 TOMM40 TPD52L2 TPH1 TSKS TTC1 TTC39B UBALD1 UBE2D3 UBQLN1 UBQLN2 UBXN2A UCHL3 USP4 UTP6 VPS26B ZBTB16 ZBTB38 ZNF207 ZNF696 ZNF783 ZYX
Column: 12979_2024_474_MOESM3_ESM.xlsx-Sheet1-Samples_selected_as_control_D-biotin_specifically_bound_quercetin_to_target_proteins

Paper: PMC11476537
